Paper: PMC7072906
Source: Rummagene, which extracts columns of genes from supplementary tables. Genes are given as human symbols even where the study used another organism, and not in the table's order.

Column: ijms-21-01237.nxml--Target_Gene
Caption: for AR, ESR1, SHH, IHH, SOX9 and the housekeeping genes GAPDH and 18S (see **Table 1**)  Sequences of qPCR primers used in Figure 4ACTBARESR1GAPDHGLI2IHHPTCH1 #1PTCH1 #2SHHSOX9
Genes (8): AR SOX9 GAPDH GLI2 ESR1 SHH IHH ACTB
